Gene lists read by software from the paper's tables and supplementary files (Rummagene). Names were converted to human gene symbols, whatever the organism studied; row order is not kept.

Genes (6): IL4, IL7, IL10, IL17A, IL6, TNFSF11
Column: ijms-25-02688.nxml-Table_1-Cytokines

Paper: PMC10931770
